Gene lists read by software from the paper's tables and supplementary files (Rummagene). Names were converted to human gene symbols, whatever the organism studied; row order is not kept.

Genes (14): ADRB1, ADRB2, BDNF, DBH, GH1, HTR2A, NPY, NPY1R, NR3C1, NTRK1, NTRK2, POMC, PRL, PRLR
Column: Table_2.XLSX-stitch_interactions-node1
Caption: Click here for additional data file

Genes (11): ADRB2, BDNF, GH1, GHR, HTR2A, NPY, NR3C1, NTRK2, POMC, PRL, S100B
Column: Table_2.XLSX-stitch_interactions-node2
Caption: Click here for additional data file

Genes (16): ADRB1, ADRB2, BDNF, DBH, GH1, GHR, HTR2A, NPY, NPY1R, NR3C1, NTRK1, NTRK2, POMC, PRL, PRLR, S100B
Column: Table_2.XLSX-gephi_output-Name; fpsyt-14-1116892.nxml--Name
Caption: Click here for additional data file

Genes (96): ABCA1, ABCG2, ACE, AGO2, ALB, AMY1A, AMY1B, AMY1C, AQP4, ATP12A, ATP4A, ATP5MK, AVP, AZIN2, BDNF, CAMKV, CBX8, CCL8, CDKL5, CFAP126, CHRNA2, CHRNA4, CHRNB2, CNTNAP2, CP, CPZ, CRH, CRP, DBH, DEPDC5, ENO2, EPO, FAAH2, G6PD, GABRA5, GAPVD1, GFAP, GH1, GHRL, GLRA2, GNAS, HCRT, HTT, ICAM1, INS, INSL4, KCNA1, KCNH2, KCNT1, KIR3DL2, LEP, LGI1, LHX9, MAPKAPK2, MAPT, MBP, MDH2, METTL16, MIF, MOG, MTOR, MYH9, NMU, NPPC, NPY, NSD1, NTRK2, NUCB2, OGN, ORM1, OXT, OXTR, PAFAH1B1, PHEX, PIK3C2A, POMC, PRL, PRPF8, PRRT2, PSMD5, PTH, RBFOX3, S100B, SCN1A, SCN2A, SCN9A, SHH, SLC6A3, SNAP25, TNFRSF14, TNFRSF1A, TNFSF10, TOR1A, TP53, TSC2, UCHL1
Column: Table_1.XLSX-Sheet1-gene_ID
Caption: abstracts of these articles, some other biochemicals were discovered, which are presented in the **Supplementary Table**  Click here for additional data file

Genes (9): BDNF, FAAH2, GABRA5, GH1, NPY, NSD1, POMC, PRL, S100B
Column: Table_1.XLSX-stitch_input-Gene_Name
Caption: abstracts of these articles, some other biochemicals were discovered, which are presented in the **Supplementary Table**  Click here for additional data file

Paper: PMC10213457
